Gene lists read by software from the paper's tables and supplementary files (Rummagene). Names were converted to human gene symbols, whatever the organism studied; row order is not kept.

Genes (27): CDK9, CSNK1A1, CSNK2A2, EEF2K, GSK3A, GSK3B, IPPK, IRAK4, LGMN, MAP2K3, MARK1, MASTL, MELK, NAGK, OBSCN, PGK1, PIP4K2A, PKN2, POLR2B, PRKAG1, PRKCI, PRKCQ, PRKDC, SIK3, STK33, TRIM28, TTBK2
Column: v1.xml-Table_1-protein_gene

Genes (18): CDK7, CSNK1A1, EEF2K, GSK3A, GSK3B, MARK1, MELK, PKN2, PLK1, PRKD2, PRKDC, RBKS, RIOK1, RPS6KA2, RPS6KA4, SIK3, SYK, TP53RK
Column: v1.xml-Table_2-protein_gene

Paper: PMC8809106
